Paper: PMC6342946
Source: Rummagene, which extracts columns of genes from supplementary tables. Genes are given as human symbols even where the study used another organism, and not in the table's order.

Column: 41416_2018_345_MOESM12_ESM.xlsx-Table_S3-Unnamed_0
Caption: among the 41 pairs of sample with adequate DNA and that passed QC, Table S**3**  ai_pairs_Supplementary Table 3
Genes (11): PTEN MAP2K4 ERBB2 PIK3CA AKT1 PIK3R1 GATA3 CDH1 MAP3K1 ESR1 TP53

Column: 41416_2018_345_MOESM10_ESM.xlsx-Table_S1-ddPCR; 41416_2018_345_MOESM13_ESM.xlsx-Table_S4-Gene
Caption: Selected ESR**1**  ai_pairs_Supplementary Table 1
Genes (6): MAP2K4 ESR1 TP53 GATA3 PIK3CA ERBB2

Column: 41416_2018_345_MOESM11_ESM.xlsx-Table_S2-Unnamed_1
Caption: ER targets, receptor tyrosine kinases, cell cycle/proliferation, apoptosis, cell signalling, mTOR and APOBEC (Table S**2A**)  ai_pairs_Supplementary Table 2
Genes (185): CENPF KRT5 TSKU KIF2C TNF HLA-B PDGFRA STC2 GUSB TRIM16 SCUBE2 RRM2 CDH3 APOBEC3H PTPN11 PDGFB ORC6 MYC MIA PDCD1 CDC20 CCL18 STAT5B KLB PIK3CB MAP2K2 WNT11 MPZL1 RAC2 NAT1 FOXC1 FGFR2 BLVRA APOBEC3F LTBR PIK3R2 RPS6KB1 RAC3 MAPT BIRC5 ERBB2 PTEN HSD17B12 FGFR1 AURKA FOS HSD17B1 KRAS MDM2 JAK2 NUF2 BCL2L1 DRC3 MTOR ACTB IGF1R PGR MYBL2 CCNE1 HRAS MRPL19 PBX1 MKI67 CTLA4 APOBEC3D FGFR4 NDUFC2 FOXA1 ACTR3B CEBPB AKT1 ERBB3 BAG1 NUSAP1 CDKN1A CTTN TFF3 STS ANP32E AXL PIK3CA STAT1 CRABP2 GPR160 RAF1 CD8A FOXP3 STAT3 BCL2 PTTG1 RICTOR ESR1 JCHAIN MMP9 KL TFRC KRT14 RPS6KB2 HSD17B2 SLC39A6 PSMC4 ANLN MAPK9 MELK APOBEC3G APOBEC3B RGL1 PDZK1 ANGPT2 CCL5 CEP55 PUM1 GRB7 RPLP0 CDKN2A BCL2L11 RAC1 CXCR4 SYNE3 FGFR3 IGF1 CD151 APOBEC3A RHOA SFRP1 UBE2C INSR MAPK8 TYMS CD80 PSMB5 RPTOR PAK4 KDR SRC NRAS PHGDH PRC1 IL6ST IDO1 MMP11 HSD17B7 ELF5 PPFIA1 MAP2K1 CDC42 CR2 UBE2T EIF4EBP1 CXXC5 TMEM45B MCL1 PTK2B AKT3 CDC6 MAPK14 FLT1 TBP KRT17 EXO1 CCND1 NDC80 MLPH CXCL9 ALDH1A1 CYP19A1 CCNB1 SHC1 FGF2 API5 SF3A1 CXCL12 TFF1 XIAP CD274 AKR1C3 CXCL13 SULT1E1 SH2B1 AKT2 PAK1 APOBEC3C EGFR CSF2 BIRC2

Column: 41416_2018_345_MOESM11_ESM.xlsx-Table_S2-Unnamed_9
Caption: ER targets, receptor tyrosine kinases, cell cycle/proliferation, apoptosis, cell signalling, mTOR and APOBEC (Table S**2A**)  ai_pairs_Supplementary Table 2
Genes (69): MKI67 MAP2K2 XBP1 IL6ST NCOA1 SLC39A6 ERBB3 TFF1 BIRC5 FKBP4 MYBL2 CCND1 ERBB2 EGFR CDC6 CD8A AKT1 GREB1 NCOR2 RARA PIK3CA CDH1 PDZK1 ACTB BCL2 MAP2K1 GATA3 FOXA1 CCNE1 EXO1 CEP55 NCOA3 STC2 SH2B1 MAP2K4 MPZL1 NUSAP1 AURKA CDC20 NDUFC2 RRM2 TBP SF3A1 MRPL19 CCNB1 CENPF PIK3R2 BLVRA FOXO3 NAT1 NF1 GRB7 IGF1R TFF3 FMN1 PGR ANLN ESR1 BCL2L1 HSD17B7 PSMC4 TFAP2C KDR UBE2T CRABP2 CD80 MELK MAPT NCOR1

Column: 41416_2018_345_MOESM14_ESM.xlsx-AI_pairs_nano_normalised_txt-Gene_Isoform_Names
Caption: For five genes both IHC and gene expression data (Table S**5**)  ai_pairs_Supplementary Table 5
Genes (196): FOXP3 CDC6 FGFR2 SFRP1 CXCL9 NAT1 NCOR2 HSD17B1 KIF2C CCNE1 LTBR UBE2C RAC1 CTTN SRC NF1 FOS EIF4EBP1 PAK4 PHGDH FMN1 PIK3CB MAPK9 KRT14 RRM2 PTTG1 KDR FGFR1 MYC MMP9 PBX1 CR2 KRAS MIA MRPL19 TBP KRT5 APOBEC3B RPS6KB1 KRT17 ANP32E CRABP2 SLC39A6 GPR160 SH2B1 AKT2 CXCR4 NCOA1 FGF2 APOBEC3D MCL1 STAT1 CXCL13 IDO1 CDH3 SF3A1 CDH1 IGF1 JCHAIN PTPN11 FLT1 TFF3 NUF2 PGR BCL2 PIK3R2 PSMC4 TSKU MYBL2 FOXC1 GUSB INSR CXXC5 BCL2L11 CDKN2A STAT5B MMP11 HSD17B7 FOXA1 MAPK8 CCL5 PIK3CA CENPF RGL1 NRAS UBE2T XIAP AURKA GRB7 EXO1 HSD17B2 XBP1 CSF2 MAP2K1 PDZK1 HLA-B MKI67 TFRC HSD17B12 GREB1 RPLP0 PPFIA1 CDC42 CTLA4 TRIM16 KLB ERBB2 TMEM45B RICTOR PRC1 CD80 KL API5 SULT1E1 IGF1R RAC2 PDGFB RAF1 TNF RAC3 STS MAPK14 TFAP2C CEP55 PTK2B FOXO3 CCNB1 PUM1 AKT3 ANGPT2 APOBEC3F BAG1 BIRC5 ELF5 RHOA MAPT FKBP4 MELK CCL18 WNT11 PAK1 HRAS APOBEC3A SHC1 TFF1 CDKN1A APOBEC3H MPZL1 IL6ST CD274 ALDH1A1 CCND1 STAT3 NCOA3 CXCL12 NCOR1 BCL2L1 ORC6 MAP2K4 GATA3 MAP2K2 FGFR3 APOBEC3C MDM2 FGFR4 ANLN BIRC2 CYP19A1 SCUBE2 EGFR CDC20 CD151 PTEN BLVRA MLPH RARA ACTR3B SYNE3 ERBB3 DRC3 JAK2 RPS6KB2 ESR1 AKR1C3 PSMB5 NUSAP1 NDUFC2 RPTOR ACTB NDC80 STC2 AKT1 APOBEC3G PDCD1 CD8A TYMS
